Source: Rummagene, which extracts columns of genes from supplementary tables. Genes are given as human symbols even where the study used another organism, and not in the table's order.

Genes (6): MSH5, PRB3, BAG6, CLIC1, C6orf47, GPANK1
Column: 12913_2025_13219_MOESM1_ESM.docx-2-Data_Quality_Ubora_wa_data_taarifa

Paper: PMC12687510
